Paper: PMC11364065
Gene lists read by software from the paper's tables and supplementary files (Rummagene). Names were converted to human gene symbols, whatever the organism studied; row order is not kept.

Column: KRNB_A_2394755_SM1462.pdf-0-Unnamed_0
Genes (12): ZC3H10, SRSF10, LIN28A, PABPN1, SRSF2, SRSF1, SRSF9, PABPC1, PPRC1, SART3, SRSF5, SRSF3
